Paper: PMC11638307
Gene lists read by software from the paper's tables and supplementary files (Rummagene). Names were converted to human gene symbols, whatever the organism studied; row order is not kept.

Column: 415_2024_12725_MOESM4_ESM.pdf-9-Figure
Genes (6): RPS15, RPS16, RPS17, RPS18, RPS19, RPS20
